Paper: PMC2653273
Gene lists read by software from the paper's tables and supplementary files (Rummagene). Names were converted to human gene symbols, whatever the organism studied; row order is not kept.

Column: v1.xml-Table_1-ID_in_Ingenuity_Network
Genes (23): HSPD1, RLBP1, YWHAZ, HSPA8, RBP1, WNT2, WNT11, LYZ, PCNA, GLUL, GNB1, NDUFS3, RHO, BPIFB1, ATP5F1B, CDK12, GFAP, MYL3, SOD1, PSMA1, FABP7, FGF4, RPSA
